Paper: PMC6704710
Source: Rummagene, which extracts columns of genes from supplementary tables. Genes are given as human symbols even where the study used another organism, and not in the table's order.

Column: 13046_2019_1357_MOESM1_ESM.docx-0-Molecular_Classification
Caption: RT**1**  Table S1. Some background information of cell lines used in the study. Table S2. Enzymatic kinase activity of the 3D185 and AZD4547. Table S3. Profiling of 3D185 against 372 kinases by Eurofins. Table S4. Anti-proliferative activity of 3D185 in sensitive cell lines. Table S5. Antiproliferative assay used in indicated cell lines in Fig. 2. Table S6. The effect of 3D185 and PLX3397 on cell survival of CSF-1-differentiated or GM-CSF-differentiated murine and human ‘protumor’ macrophages or ‘antitumor’ Mo-DCs/macrophages. Figure S1. The gating strategies for Macrophage, CD8+ T cell, Treg in flow cytometry analyses of tumor-infiltrating immune cells. Figure S2. 3D185 inhibited FGFR1 kinase activity in an ATP-competitive manner and inhibited bFGF-stimulated FGFR signaling in primary HUVECs. Figure S3. The intensity of phosphorylated protein band was quantified and normalized with the corresponding internal control protein band supported for Fig. 2. Figure S4. 3D185 reversed M2-like macrophage-induced CD8+ T cell suppression. Figure S5. Analysis of body weight for tumor-bearing mice and Ki67, CD31expression as well as tumor infiltration CD8+ T and MDSC cell in tumor models. (DOCX 8.29 mb)
Genes (7): KARS1, ROS1, MET, NRAS, EGFR, BRAF, CSF1R

Column: 13046_2019_1357_MOESM1_ESM.docx-1-Kinase
Genes (7): FGFR4, FGFR2, KDR, FGFR1, FLT1, FLT4, FGFR3
